Paper: PMC10696742
Source: Rummagene, which extracts columns of genes from supplementary tables. Genes are given as human symbols even where the study used another organism, and not in the table's order.

Column: 13059_2023_3110_MOESM6_ESM.xlsx-RBP_from_motif_analysis-Predicted_ZIKV_binding_RBP_from_motif_analysis
Caption: we observed that 24 RBPs could bind near the DYNLT1 binding site (Additional file **6**)  Additional file 6: Supplementary Table S5. RBP associated with ZIKV
Genes (50): SRP14, SRSF1, SRSF10, SFPQ, HNRNPH1, RBM4, HNRNPD, PTBP1, ZRANB2, PCBP1, CELF1, CELF6, SRSF9, HNRNPL, LIN28A, SNRPA, RBM8A, NOVA1, HNRNPDL, RBMX, HNRNPC, RBM28, NXF1, KHSRP, QKI, CELF2, SRSF2, CELF4, ZNF346, RBM5, HNRNPA1, ZNF638, CELF5, TRA2B, ELAVL1, YTHDC1, PPRC1, HNRNPK, PABPN1, ZFP36, DAZAP1, HNRNPH3, MSI1, SRSF5, HNRNPH2, PCBP2, ACO1, HNRNPF, SUPV3L1, HNRNPU

Column: 13059_2023_3110_MOESM6_ESM.xlsx-Common-SRSF2
Caption: we observed that 24 RBPs could bind near the DYNLT1 binding site (Additional file **6**)  Additional file 6: Supplementary Table S5. RBP associated with ZIKV
Genes (23): SFPQ, RBMX, PTBP1, HNRNPDL, HNRNPK, RBM4, SRSF1, ELAVL1, PCBP2, CELF1, HNRNPH1, NXF1, HNRNPH2, ZNF638, KHSRP, HNRNPA1, HNRNPF, TRA2B, HNRNPL, HNRNPH3, HNRNPC, DAZAP1, HNRNPD

Column: 13059_2023_3110_MOESM5_ESM.xlsx-DENV1-gene
Caption: than would be expected from their abundance (Additional file 1: Fig. S2e, Additional file **5**)  Additional file 5: Supplementary Table S4. Over-represented host interactors
Genes (246): NFE2L2, TPM3, HUWE1, KRT8, EEF1B2, DUSP8, RPL37, HSP90AA1, BLTP3A, HYOU1, RPL4, ISG15, HSP90AB1, TPX2, SEC11C, DNM2, PPIA, FLNC, PNRC1, CREB5, FAM53C, MED12, SARNP, SUPT6H, FN1, RELA, TFE3, PLIN2, PRPF19, TRUB2, ZNFX1, ERGIC3, RPS3, EIF4G1, CFL1, COMT, AKNA, ITM2B, ILK, TIMM50, TRIB3, HSP90B1, YWHAE, SYNPO2, ACTB, FNTA, RPL41, MYL12B, RPS6, SF3B5, RND1, ZNF485, CTH, MAP4, MAFF, HSPA9, EIF3C, RBM42, KMT2D, RPL13, SESN2, FLCN, MAB21L2, SLC3A2, TGIF1, IP6K1, CDK16, KDM2A, DDX49, ARHGEF2, PRPF40A, RAB1B, ANXA5, ASNS, MAFK, SUGP1, DDB1, PYGB, RBM14-RBM4, UBR4, SPTBN1, PER1, APOE, HSPA5, RPS16, CDK2AP2, CLASRP, RPL32, DYNLT1, PKM, EIF1, SLC17A9, PHRF1, SUPT5H, DDX60L, RAD23A, AKT1S1, ACTN4, EEF2, HBS1L, PACS1, FNDC3A, PAQR5, IFIT2, ZSWIM8, RPN2, SH3TC1, NMD3, IFIT3, ITGA5, TNIP1, HNF1A, RNF10, NEDD4L, SAMD4B, SND1, CIC, VCP, SLC39A1, MX1, PIEZO1, ATXN2L, SACK1G, ZNF207, FURIN, RPL27, RPLP1, TSC22D2, IFI6, TNFAIP3, SF3A1, NFKBIB, HNRNPL, DUSP1, ALDH9A1, PLCG2, ZYX, SSR3, AHR, INHBE, GAPDH, UPF1, PSMD8, UBE2E1, FTH1, IFRD1, SP8, B2M, RPL15, TRIM26, SYVN1, PLOD2, PHLDA1, ARF1, OAS3, SERP1, CD151, BRD4, TNPO2, CASC3, ATP13A1, PATL1, RRP12, KLF4, FTL, TLN1, SRSF2, YIF1A, AMOTL2, RBM15B, CLTA, ARL6IP1, KDM5C, MRPL52, IFITM3, HNRNPK, ASXL1, IST1, CCNL1, SRCAP, DDX60, FLOT1, CDC42EP1, BUD31, SMTN, PSMB2, TRPC4AP, PPP1R15A, KRT18, PPRC1, PRRC2A, SQSTM1, TPT1, RPL29, HNRNPC, RPS27, PFN1, TMEM107, UBE3C, WAC, MDC1, AMBP, ATF4, CREB3, RPL7A, DDIT3, SCAMP3, TRAPPC12, RBPMS, PRRC2C, RPL10, PAGR1, CLU, CANX, XBP1, TAPBP, P4HB, HGS, PLEKHM2, IMPDH2, C1orf52, EWSR1, TES, BRAF, PSMD1, CLDN1, SMG5, TAGLN2, PPP1R13L, NFKB2, ATAD5, NFE2L1, ZC3HAV1, RPS2, FARSA, NEU1, RPS7, PDIA6, MYC, ZNF335, RPL14, HCCS, ATF3, MEPCE, BAMBI, QRFPR

Column: 13059_2023_3110_MOESM5_ESM.xlsx-ZAFR-gene
Caption: than would be expected from their abundance (Additional file 1: Fig. S2e, Additional file **5**)  Additional file 5: Supplementary Table S4. Over-represented host interactors
Genes (145): PAQR5, TCEA1, RPS28, HMGN1, RPS15A, RPL41, RPLP0, STX5, RPS3, ALDH7A1, RBM39, CKB, BLTP3A, RPL12, TPM3, PLCG2, EEF1A1, MAZ, BRD2, RPL27, RPL24, HMGN2, RPL29, RPL5, GAPDH, CAP1, EEF2, SRSF3, UBE2S, ALDOA, TUBB3, OLA1, DYNLT1, RPL7A, HMGA1, CPSF6, YWHAE, EIF3L, RPL11, TRUB2, RPL27A, RPL6, PAGR1, STMN2, ACTG1, EIF3C, RPL8, RPL39, RPS3A, HSP90AB1, RPL15, NPM1, PAIP2, TUBB2B, RPL38, RPL37A, PTCH2, RPL13, RPL14, RPS19, PKM, RPS13, RPL18A, UBB, TMC5, RPL21, AHCY, PCBP2, RPL13A, RPL10A, CLK1, RPL4, UBA52, ZNF485, RPS6, PFN1, INTS8, CALM3, EIF4B, CFL1, QRFPR, RPS12, TMSB4X, ZFP36L1, GDI2, RPL34, RPL26, RPL18, TUBA1B, HNRNPC, RPL22, TKT, RPS4X, RAB1B, RPL28, PTMS, CRMP1, TXNIP, ERGIC3, VIM, RPS27, LDHB, ZNF207, MARCKSL1, RPL23A, EIF1, ILF3, TUBA1A, GABARAP, RPS29, PABPC1, RPL9, TMEM107, PHGDH, RPL30, RPL10, ATAD5, RPLP1, RPL32, SCD, RPS2, CENPV, SARNP, ACTB, ALDH9A1, PSAT1, POLR2A, RPS8, RPL3, NONO, TPT1, RPS24, ANKRD42, YWHAB, RPL7, EIF4EBP2, RPS27A, RPS25, RPS7, CDK2AP2, RPL31, NIPSNAP1, RPL17, NREP, RAN

Column: 13059_2023_3110_MOESM5_ESM.xlsx-ZBRA-gene
Caption: than would be expected from their abundance (Additional file 1: Fig. S2e, Additional file **5**)  Additional file 5: Supplementary Table S4. Over-represented host interactors
Genes (142): EIF3L, RPL19, RPL18, FASN, MAP1B, SRCAP, HMGN2, NAP1L1, RPS3A, TUBB2B, GLUL, CKB, RPS16, RPL39, RPS6, SRRM2, CRABP1, TUBA1A, TUBA1B, YWHAE, RPS4X, EEF1B2, RPL4, RPS19, CDK2AP2, HSP90AB1, CCNI, RPL28, RPL6, RPL37A, TUBB6, TRIM28, RPL7A, RPL11, FLNA, RPL38, GNB1, BRD2, TPT1, MATR3, MAGED1, RPS27A, CANX, SALL1, RPS28, ATAD5, RPL8, STMN2, NIPSNAP1, TKT, LDHB, RPL29, RPS25, CFL1, PCBP1, PCBP2, PTCH2, RPL27A, ALDH9A1, RPS27, RPL41, RHBDD2, PRRC2C, RPL21, ANKRD42, TLK1, ERGIC3, RPL10A, RPL18A, RPLP1, ZFP36L1, RPS8, ZNF207, PFN1, CDC42, GABARAP, VIM, RPL13, RPL9, EIF1, DPYSL5, ZNF485, RPL13A, RPS17, CSDE1, RPS29, TUBB3, ODC1, RPL37, IFI6, RPS12, HMGN1, PTMA, PABPC1, RPL24, PLCG2, ALDOA, DTX4, RPL14, RPS5, KHDRBS1, DYNLT1, ZCCHC10, CALM2, EEF2, SLC25A3, EEF1A1, HMGA1, RPS2, RPLP0, RPL10, RPS11, PTMS, ACTG1, RPS3, NPM1, RPL7, EIF3H, RPL34, HNRNPC, PAIP2, RPL5, TRUB2, ACTB, POLR2A, MARCKSL1, RPS24, PAQR5, SCD, RPL32, TMSB4X, RPL3, BLTP3A, QRFPR, RPL31, RPL36, TMEM107, RPLP2, RPL30, RPS23, ARID1A, GAPDH

Column: 13059_2023_3110_MOESM5_ESM.xlsx-ZILM-gene
Caption: than would be expected from their abundance (Additional file 1: Fig. S2e, Additional file **5**)  Additional file 5: Supplementary Table S4. Over-represented host interactors
Genes (58): TPT1, PAQR5, GABARAP, RPL14, ZNF485, RPL27A, TUBA1B, RPS27, EIF1, RPS12, RPS2, RPL5, ATAD5, RPLP1, RPLP0, ANKRD42, HNRNPC, RPL18A, HSP90AB1, LDHB, RPS3, RPL19, RPL18, ACTB, YWHAE, PTMS, IFI6, RPL38, RPL32, MARCKSL1, RPL6, EEF1A1, RPL4, RPL13A, RPL37, CFL1, BLTP3A, TKT, RPL34, QRFPR, TMSB4X, RPL13, RPL3, RPL41, RPS29, PLCG2, TMEM107, GAPDH, NIPSNAP1, HMGN2, RPS6, GLUL, RPL30, RPL37A, VIM, CHD4, RPS23, HNRNPA2B1

Column: 13059_2023_3110_MOESM5_ESM.xlsx-ZSIN-gene
Caption: than would be expected from their abundance (Additional file 1: Fig. S2e, Additional file **5**)  Additional file 5: Supplementary Table S4. Over-represented host interactors
Genes (83): HMGA1, TKT, HNRNPA1, EIF4B, GLUL, TMEM107, PFN1, ARID1A, RPS6, PTMS, AUTS2, ATAD5, PAIP2, EEF1A1, RPL27A, NES, CFL1, TUBA1A, LDHB, CALM2, ACTG1, QRFPR, PAQR5, RPS2, RPL31, TUBA1B, RPL41, RPL6, RPS15A, NPM1, RPS12, RPL3, RPL18A, TMSB4X, RPS27, HNRNPL, RPL10A, TPT1, RPL37A, RPS3, EIF3H, RPL38, PABPC1, RPLP1, RPL28, RPL4, EEF2, EIF1, RPL11, RPS28, HSP90AB1, RPL32, HNRNPA2B1, BLTP3A, RPLP0, RPS19, NIPSNAP1, RPS16, RPL5, GAPDH, RPS23, RPL14, VIM, PCBP2, ACTB, RPL13A, RPS13, CCNI, RPL23, HMGCS1, RPL35A, RPL13, ZNF485, RPL30, YWHAB, MATR3, RPS4X, RPS29, EIF3L, POLR2A, IFI6, PLCG2, ANKRD42
